Gene lists read by software from the paper's tables and supplementary files (Rummagene). Names were converted to human gene symbols, whatever the organism studied; row order is not kept.

Genes (12): PLCE1, CUX2, PRKAA1, ABO, LRFN2, PSCA, ASH1L, DEFB121, ZBTB20, MUC1, UNC5CL, DNAH11
Column: cancers-13-05525.nxml--Genes_in_near_Region
Caption: **Table 3**  Associations with Asian GWAS-identified susceptibility polymorphism in stomach cancer risk (derivation study)MUC1PLCE1PRKAA1UNC5CLLRFN2DNAH11PSCAZBTB20ASH1LABOCUX2DEFB121

Paper: PMC8583059
